Gene lists read by software from the paper's tables and supplementary files (Rummagene). Names were converted to human gene symbols, whatever the organism studied; row order is not kept.

Genes (5): ALDH1A2, BMP7, HOXA10, HOXA11, HOXA13
Column: JCLA-36-e24606-s001.doc-0-node1
Caption: HOX A13 seems to be a part of a molecular network holding mainly PBX1, MEI**S1**  Table S1  Click here for additional data file

Genes (9): ALDH1A2, BMP7, HOXA10, HOXA11, HOXA13, MEIS1, MEIS2, MEIS3, PBX1
Column: JCLA-36-e24606-s001.doc-0-node2
Caption: HOX A13 seems to be a part of a molecular network holding mainly PBX1, MEI**S1**  Table S1  Click here for additional data file

Genes (7): HOXA13, MEIS1, MEIS2, MEIS3, PBX1, RPL13A, RPS16
Column: JCLA-36-e24606-s001.doc-1-HOXA13
Caption: HOX A13 seems to be a part of a molecular network holding mainly PBX1, MEI**S1**  Table S1  Click here for additional data file

Genes (9): HOXA10, HOXA11, HOXA13, MEIS1, MEIS2, MEIS3, PBX1, RPL13A, RPS16
Column: JCLA-36-e24606-s001.doc-1-RPL13A
Caption: HOX A13 seems to be a part of a molecular network holding mainly PBX1, MEI**S1**  Table S1  Click here for additional data file

Paper: PMC9459288
